Gene lists read by software from the paper's tables and supplementary files (Rummagene). Names were converted to human gene symbols, whatever the organism studied; row order is not kept.

Genes (16): CCR7 CD1C CD4 CD79A CD8A CD8B HLA-DPA1 HLA-DQB1 HLA-DRA IRF5 ITGAM ITGAX MS4A4A NRP1 PTGS2 VSIG4
Column: 41598_2023_Article_30248.nxml--Immune_cell
Caption: correlation of REST with biomarkers of immune cells in glioma. As listed in Table **1**  Correlation analysis between REST and biomarkers of immune cells in glioma determined by GEPIA databaseB cellCD79ACD8+T cellCD8BCD4+T cellM1 microphageIRF5PTGS2M2 microphageVSIG4MS4A4ANeutrophilITGAMCCR7Dendritic cellHLA-DQB1HLA-DRAHLA-DPA1CD1CNRP1ITGAX

Paper: PMC9944962
